Paper: PMC11736009
Source: Rummagene, which extracts columns of genes from supplementary tables. Genes are given as human symbols even where the study used another organism, and not in the table's order.

Column: mmc2.xlsx-MS_Raw_Data-Gene
Genes (1561): PSME2, L2HGDH, EXOC7, DDA1, ANAPC4, RADIL, PRKACA, MAPKAP1, DDX6, YWHAH, MTMR1, RPN1, GCDH, CDK11B, ORC2, SNRPE, ACADSB, AGO1, ACSL1, MAPK1, HTATSF1, HNRNPF, HECTD3, RANGAP1, KMT2A, PTS, MLLT11, HAUS6, XRN2, PSMD11, GART, DNM2, PCK2, CCAR2, GPN2, ATP5MG, PKP2, THOC2, QARS1, HMCN1, LRRC59, RPAP1, TAF10, PTCD1, HNRNPD, FASTKD5, TMEM9, PPP4C, IPO5, PDCD2L, TMEM200B, RPL22, CTNND1, PSMC3, CUL3, RPS8, TRIM28, MYL6, BSG, STX5, FBL, DHX15, IFI35, H2AC20, ARAF, DDX17, TMEM33, H1-2, ALDH1L2, ATP5F1B, ACTC1, XRCC5, RBBP7, NUBP2, GARS1, PAICS, CUL2, NAP1L1, H2BC12, SLU7, TCP11L1, TBCE, PCBP2, PRPS1L1, SRSF2, SNRPA, HLA-G, ANP32B, PSMD14, CWC27, PABPC1, RPL11, GLB1, SCYL2, RPS3, RPS24, DIS3, H3C1, UNC45A, PYCR1, LZTR1, PRPS2, STX12, HNRNPA1, PLOD2, POLDIP3, DYNLRB1, RBM15B, SF3A3, TRIP13, NELFE, CRTC2, RAB7A, FLRT3, LTN1, ENAH, ACTA1, PSME1, TDRKH, PJA1, SYK, CTR9, IGHMBP2, TMEM258, RYR3, PSMB1, HK2, CIRBP, SUGT1, RFC2, SRSF9, DPP9, CFAP263, SDF4, KLHL11, HIGD1A, ELAVL1, PRPF19, CHCHD3, RAD50, FAM162A, MOV10, SLC25A11, USO1, RSBN1L, TMEM109, HMMR, HLA-B, HDHD5, CCAR1, SCARB2, SNRPD3, DPM1, ALDH2, HSP90B1, DDRGK1, ARVCF, APLP2, ECT2, H1-4, PGK1, STK25, VPS28, METTL3, CCNK, GTF3C3, EFTUD2, ACACB, SFXN4, GLE1, NUP107, CLTC, CDK5RAP3, NUP62, RRM2, ATXN2L, ITGB1, SFXN1, ODR4, CLTB, PRDX6, ACAT1, GLUD1, U2SURP, CKB, NKPD1, RPL30, BLTP2, TIMM8B, PURA, ACTN1, NPM1, NACC1, RFC4, GNB1, C8orf33, COPZ1, RPL35, FDPS, TFIP11, RAD51, BZW1, XPOT, HNRNPR, HSPA8, TUBGCP2, EEF1E1, CHERP, RPL27A, PANK4, CPS1, OS9, UCHL5, ARHGAP23, KIAA1671, SARS1, UFL1, KPNA6, RAB2B, ARPC2, ZNG1F, PSMA7, HBD, YWHAE, CHP1, MYL12B, GRWD1, SKIC8, PEX5, EIF3J, RRBP1, CCT6A, RPL13A, PSMC4, EIF3M, NOMO3, RPL3, ARHGEF2, AFG2A, CDKN2AIP, PUM1, CCNA2, GNE, ATAD3A, PPP1CA, GLA, ATP1A1, GMPS, RPL28, PRKAR1A, OSBPL8, EXOSC2, ADAM10, IDH3B, POTEI, LMAN1, KANSL2, PDP1, KRT3, VCPIP1, TPM3, CFL1, CCT8, EDC4, UBQLN1, CNOT4, NUP155, MAD2L1, SUCLA2, PPP2R2A, SYNJ2BP, HSP90AB1, RPL26, HSPBP1, CEP170, DTYMK, EXOC6, SF3B3, AAR2, PPP6C, CANX, HSPA2, SEL1L2, CSE1L, VAT1, DCAF8, POLD1, NPEPPS, TPD52, PCYOX1L, GMDS, SMN1, EFCAB13, NCAPG, TSPYL1, PABPC4L, MSH6, DNAJC10, BEX3, QTRT1, ACTA2, RPL23, ADRM1, SMC2, KDM3A, TENM2, EXOSC6, PCNA, AFG2B, NSL1, EEF1D, STX10, FMR1, AQR, RAF1, RPL31, PDXDC1, B4GAT1, CDC123, UBXN1, NCAPH, CCNG1, GTPBP4, CAPNS1, MAVS, NDUFA5, STAT1, SPTLC1, COPE, PGRMC1, SNW1, AGO4, DNAJC7, EEF1A1, APMAP, SMC4, XPO5, ALYREF, MRPL12, SAP30BP, POLR2H, ACTBL2, PHB1, PSMA2, MTR, RPS28, POMK, OLA1, RPL18, GTPBP1, ARMC6, ANKRD28, DHX36, RPS25, H2AC18, STAT3, MTPN, UBAP2, RPL4, UBQLN2, ERC1, VTN, ECPAS, ADAMTS12, ZNF507, COQ5, PSMD1, RARS1, EIF4B, RHOC, ARMCX4, SNRPA1, ASCC2, PTPRK, RPL7A, KRT18, ABCF2, ACP1, SPTAN1, BLOC1S2, SEC24B, SHMT2, PCMTD2, KIF1C, ASCC1, FAM91A1, NONO, MAP7D3, ATAD3B, EIF4E, KRT76, TSG101, RC3H1, DNAH1, SRP19, SRM, GCC1, PPM1B, LETM1, RAB6A, LARP4, IK, SRP54, USP54, PHGDH, AARS2, PARK7, IDH2, SORT1, POLE3, EIF3H, EMC7, HSPD1, GNAS, FAU, IMP3, PELI1, HAT1, RPL7, MED4, WDTC1, SNRPD2, PSMB3, TFG, P4HA2, SNRPB, EPRS1, RPL37A, PES1, GDF15, IPO9, CUL4B, SEC23B, PSMA1, GARRE1, SRPK1, SEC24C, KRT75, ARPC3, PRKAR2A, DRG1, SLIRP, HNRNPUL1, VPS4B, AP2A2, AIMP1, ACTN4, RBM12B, PTK7, UBAP2L, SSR1, FANCI, ARL1, RPS20, BAG4, VPS35, MRPS25, MATR3, HACL2, ACLY, TTC1, HNRNPM, RPS5, HNRNPUL2, PFAS, GFM2, BRAT1, BPNT2, ALDH3A2, RCN2, CTNNB1, PSMB4, PPP2CB, ARHGAP11A, RINT1, CLASP1, SNAP29, UCK2, MRM3, STOML2, SF3B1, PRDX1, SRPRB, NDUFAF2, SCO1, RPL38, ACOT8, ATP5PO, RPS16, KRT6B, LARP4B, AHCY, PCDHGA4, TPI1, PXDN, DDB1, MAIP1, RNF20, KRT10, CPSF2, TMED9, EIF3B, CDC73, GNAI2, FASN, RAB11A, DHX38, HAX1, PFN1, URI1, GSTP1, KRT6A, TRA2B, TAF15, PDCD4, DDOST, RPL5, PPP1CC, SPTLC2, EIF5, SLC25A6, EPHA4, DARS2, HSPA6, SNRNP40, EIF4E2, DDX42, RUVBL2, MRPS27, MMS19, USP7, HNRNPK, NOBOX, ZCCHC3, ENO1, RTCB, PUF60, P4HA1, RPL10A, AKAP8L, PHB2, GFAP, AGPS, CKMT1A, MON2, EXOC5, RPS18, OGT, ARHGAP22, ENTR1, NPTN, GPN1, XRCC6, CCT5, EIF4A3, UTP14A, MCM7, IDH3A, PEX6, TNRC6A, LRFN4, CBR1, RHOT2, TUBGCP5, ERH, MTHFD1L, NOM1, MTREX, TAGLN2, NUP54, SART1, HEATR6, SLC25A22, KARS1, TRAPPC3, GIGYF2, CIP2A, DCTN2, CPSF6, SUGP2, PRPSAP2, CNP, C22orf23, KLHL1, HDX, CSNK2A1, EDC3, PAF1, DNAJA3, RNASE11, RPL24, IPO7, EIF3F, TSR1, NOP16, DHTKD1, EIF3L, FDFT1, CKAP4, RPS6, IQSEC1, MYO15A, SIK2, ALB, MCM2, RAB14, SECISBP2, NSF, GEMIN5, IGBP1, NT5DC2, ABHD12, NCBP1, RPL14, EIF3I, ERCC2, ILF3, AFG3L2, CDK2, SCFD1, TUBA3E, PDCD5, GNL3L, CSTF3, IDH3G, RPS10, SATB1, ESYT1, LGI4, KPNA5, PRPS1, CTNNA1, MIOS, MTMR12, CAPZA2, EIF4G1, SMG8, HKDC1, CHCHD1, IRAK1, GALK1, LGALS3BP, ST13, ZGRF1, COQ8A, FAM53C, FAM161A, APRT, BCAS2, RBM5, SNRPD1, XRN1, TIAM2, PGM3, RPL9, NME1, CIAO2B, PCBP1, POTEF, HNRNPAB, SLAIN2, PGD, THBS1, ACTB, TMED5, SALL2, PSMD4, RPS7, DAD1, ASPH, POTEE, SNX33, SEC22B, PSMD3, SUCLG1, EIF4G3, GNL3, CHAF1B, KRT9, ENY2, SERPINH1, SIK3, RBM10, LRPPRC, ACADM, MRPL10, SZT2, PSMB5, RRP1B, EIF3E, PDHB, HSPA4L, GLO1, DNAH7, WBP11, TFRC, HYOU1, CECR2, EMD, LMCD1, NOB1, LDHB, GTF2F2, EIF2S2, ADCK5, SYPL1, TUFM, AIFM1, GNB2, RPL6, HMOX2, MARK2, TENT4A, FXR1, UBB, NUCLEOLIN, PPP3CA, CTPS1, UBA1, PSMC6, GADD45A, DDX24, RFC5, IQGAP3, SDF2, ACOT9, USP10, PSMD12, SETSIP, PPIA, GANAB, HS2ST1, CTSB, PSMA6, NDUFS2, P3H1, GLG1, DDX3X, PIP5K1B, XRCC3, PPM1G, TCF25, SGPL1, XPNPEP3, YWHAZ, WDR44, RIPK4, EIF3G, UACA, KRT14, GRIN2D, POLH, USP15, MTHFD2, ALDH7A1, RBM14, HSD17B12, LTV1, MAGED1, ROCK1, ARF3, NDUFS3, RPS14, TP53BP2, POLR2B, TNXB, VAPB, ZC3HAV1, TUBB4B, STIP1, SDF2L1, HNRNPA2B1, TOMM20, TUBA3C, PRPF6, ATP5F1A, SAMHD1, TK1, DMTN, KPNA3, COXFA4, RPL7L1, HNRNPL, TNPO3, CPSF3, LMNB2, PCNP, IVNS1ABP, DCP1A, RPS15, PPP6R1, TUBB8, PSME3, TUBB1, HNRNPA3, STAT6, LSM3, RPS13, HADHB, NWD2, ATP6V1G1, SNRPG, PYCR3, PTK2, TELO2, QKI, PGAM5, COPA, NDST2, VWA8, TNPO1, CPVL, UPF1, RNASEH2A, TUBA1A, COG3, SSR4, RPS29, CAND2, GOSR1, PELP1, EIF2AK3, IRS4, RFXANK, UMPS, BUB3, ELOC, POLG, RPS26, C6orf120, ELP1, DNAJC12, MCM5, SMC1A, NOP2, TSEN54, DLD, CDC5L, MARK1, BTF3, PPIL1, PLBD2, SPTBN2, NIPSNAP1, WASF2, PDGFA, PSMC1, PSMC2, DLAT, RAB1B, GUF1, BLM, PGRMC2, HSD17B10, HNRNPC, SEC23A, RADX, RPP30, MAN1B1, BAG3, SACK1D, XPO1, RPL15, SDHA, SRPRA, PSMB7, SYNCRIP, PPM1F, RBM4, TUBB2B, KRT19, GTF3C4, APBB1, FARSA, RPS4X, KIF22, MCM3, CAD, EEF1B2, OAT, SAFB, DDX5, PIK3R4, KIFAP3, IPO4, TIMM23, NPLOC4, TUBA4A, TCERG1, ERGIC1, HNRNPU, MTMR14, BCAP31, POLDIP2, NTPCR, RPL39, DOCK8, PRKCSH, MLEC, KRT17, NCLN, EBNA1BP2, YBX3, LTBP1, SEC31A, DIAPH2, SF3A1, RPL32, EIF4A1, COPG1, SLC25A4, ZNF598, CHMP5, SEC23IP, YBX1, MTHFD1, COPS3, ZNF503, HSPA1A, RPSA, PTPRN2, FASTKD1, EEF1G, NCBP2, FXR2, RAB8A, TRAP1, DNAJC9, PDK3, MOB4, ARPC4, GOLGA5, TFAM, YWHAG, TCAF1, MAPK6, IFT57, FUBP3, ACSL3, KRT4, RACK1, IMMT, PKM, CCDC124, VPS4A, CISD2, RCN1, KRT2, SLC1A5, EIF3A, ESS2, BCKDHA, COX5A, RPL23A, CSTF2, CCDC47, STUB1, TRMT112, HBA1, SNRNP200, PDCD2, EXOSC5, CLINT1, XPO7, SUCLG2, ALKBH5, XAB2, IPO11, NVL, PCID2, SUMO1, SSH1, RPAP3, SKIC2, POLR1C, NKRF, EXOC2, HSPA9, SBNO2, LRRC47, DARS1, NUP133, RAB1A, RPS12, AIMP2, H2BC17, RAB3GAP2, NDUFAF3, PRDX2, RPS11, DHX30, LARP1, TUBB6, TMED10, FKBP4, NIFK, EXOSC10, MARS1, DYNC1I2, SCAMP2, PRPF3, PREX2, PYCR2, MTMR6, RBM26, SERBP1, PPP1R15B, PDK1, GRPEL1, PGM2, EIF2B3, HELZ, SF1, H4C7, AKAP8, PSMB2, DSP, VCAN, PFKP, MRPS26, RPL12, PIK3C3, FTSJ1, RAP1B, PDCD6, EIF3C, TAF4, DIAPH3, FAR1, PUM2, ISYNA1, HSPA1L, CLIC1, CALU, IGF2BP1, CSNK1D, CLPX, TIMM8A, CACYBP, EXOSC3, TOR1AIP2, HDLBP, VPS52, TUBGCP4, C1orf198, CCT3, MYBBP1A, ADGRL3, DHX29, PSMD2, OPA1, PSMD13, COA3, TNRC6B, TVP23C, DIS3L, NEK6, MAP7, EXOSC4, LSM14B, CHTF18, HSP90AA1, NELFB, ATP5PD, CCT2, BICC1, KPNA2, PFN2, CALM1, RPS19, GET4, PPIB, DIAPH1, RGS21, PDZD2, SNU13, KIF5B, COPB1, PSMD7, RPL35A, PRRC2A, NELFA, RAB8B, LDHA, ZCCHC8, ZDBF2, HNRNPA1L2, ANKRD17, FNDC1, KDM1A, PBDC1, MAPK13, IDI1, DNAJA2, DENND6B, PRPF4, MED25, AGO2, PELO, STK11IP, ATP6AP2, RPS2, TARS2, SLC4A1AP, PSMD9, POLD3, MAP7D1, HLA-A, ERCC5, SART3, DCTN1, GAL3ST2, TBK1, DDX20, SNAPIN, LRRC40, PON1, FBXO21, KPNB1, MAPRE1, PKN2, AARS1, TUBB, TPP1, SPC24, TEX10, MAST4, TTK, SEC13, KHSRP, PI4KA, PSMA3, RPL18A, NUP93, PFDN2, PAFAH1B1, H2BC26, TTC27, RPL36, HNRNPH1, DCAF7, CDKN2A, ANKRD18A, TRO, SRP72, LMF2, ALDH18A1, HNRNPH2, GPRASP2, GAA, EARS2, TUBB4A, TRIM33, ILF2, ATP1A2, SF3B2, SLC25A12, POTEJ, RAPGEF3, KRT6C, ELOB, LRRC8C, TYK2, PEF1, KRT7, RAB35, IMPDH2, OTUD4, RBM34, BCR, H4C1, PRPF31, MRPS7, LSM12, SYAP1, EDEM3, H2AC4, MAGED2, CCT4, CAND1, PTMA, CDK1, AMOT, RPS17, IGF2BP3, RPS15A, PPP6R3, DLST, CAPZB, NPAS3, EWSR1, GEMIN4, TSLIG3B, PFDN1, NUP205, SLC3A2, HARS1, NUFIP1, SUGP1, TOE1, CLTCL1, MARCKSL1, SMARCA5, SF3A2, TBCD, ACBD3, HOOK3, RBM17, CTTN, DECR1, PABPC1L, ABHD14B, SEL1L, SNX9, PTGES2, METTL13, TIMM50, HOXB7, UFD1, GTF3C5, DDX51, B2M, TARDBP, MARVELD2, RRP15, KLC1, NEFM, RPS21, ALDH1B1, NDUFS8, FIP1L1, SNAPC1, EZR, AASS, CPSF7, CALR, AHSA1, CS, KRT5, HSPE1, PSMD8, FBXO3, MCMBP, HDDC2, ETFB, OBI1, POR, TKT, YTHDF1, RUVBL1, LAS1L, RDH11, STK31, VTA1, ABI1, GLUL, TUBB3, KRT13, SPTBN1, PSMC5, CDK4, SET, WDR73, HAVCR2, SF3B6, NUDT21, RBX1, TMEM214, KRT77, MOCS3, YTHDF2, EML4, DSC1, MCM10, PLOD1, GAPDH, HFE, SEC16A, THTPA, WDR5, VPS51, EEPD1, AGO3, UGGT1, FAM120A, TPD52L2, DDX50, DNAJB11, SNRPB2, DNAJC16, COL2A1, WTAP, TPP2, VARS1, CPB1, BAG2, PABPC4, PSMA4, ADA, HK1, TOMM70, NAMPT, IGF2BP2, DNAJC19, TIMM13, RPL22L1, RPS3A, PITPNB, STK38, RNASEH2C, DDX1, PPP1CB, USP28, RAB13, FKBP10, NOTCH2, SCO2, SF3B4, EIF2B4, G3BP2, SF3B5, SRP68, NELFCD, EIF3K, RPS27, H2BC21, USP39, DHX9, GRPR, VAMP3, UBE2N, GFPT1, RAD54L, TSLIG3A, MAPKAPK5, PABPC3, TUBA3D, TRMT1L, PPP2R1A, H2BC11, IARS1, SFPQ, SCAF8, PCMT1, ZNF768, FAF2, EIF4G2, ANP32A, RPL10, KIF11, FIS1, NSUN2, HSPA5, NUP88, GTF2I, TAB2, MZT2B, RAB15, RAB5C, MTDH, TNRC6C, POLR3E, NDUFA8, G3BP1, ATXN10, MACROH2A1, ACTG2, ARHGEF40, SSX2IP, CAPN2, RBMX, HPS6, GGA2, RPLP0, LDLR, KRT16, MOGS, EIF3D, RPL17, TRIM27, NSDHL, RECQL4, GSPT1, MSH2, GPATCH11, CLNS1A, RAB10, SCYL1, TBC1D15, NUBPL, TRIP4, TCP1, CETN3, ZNF615, RBM6, DCTPP1, UFSP2, PRRC2B, UBE3C, IARS2, PJA2, PPP4R3A, AMBRA1, CPD, MCM4, HNRNPH3, STRAP, ECD, PARP1, ERAL1, ACTR2, H2BC3, BAG6, KRT8, PRDX4, SLC25A5, HADHA, RRM1, EEF2, TUBB2A, SDHB, SSBP1, MT-CO2, HLA-E, POGLUT3, ARMCX3, MED27, PTPN1, RPLP1, HSPA4, TUBA1C, RPLP2, MAT2A, UBQLN4, FUBP1, DNAJC8, LAMTOR4, KRT1, RPL19, PRPSAP1, CAPZA1, PLA2G4A, ATP1B3, HSD17B4, P3H4, MRTO4, RPL21, SNRPF, TTC22, RPL8, SKP1, SLC12A1, LAMC1, TARS1, PPT1, WDR33, SIGMAR1, C1QBP, ALDOA, HMGCL, PARS2, PTBP1, HSPB1, STAU1, TRIM32, DNAJB12, DNAAF5, RARS2, DDX39A, CCT7, CLPB, PSMB6, JAK1, ATP6V1A, MIF, RPRD2, P3H3, DYNC2H1, ATP5MK, POLRMT, HSPH1, CTAGE1, DDX41, PDHA1, PAXBP1, COMMD9, DNAH3, SHKBP1, CAPRIN1, CRNKL1, DNAJB1, SKIC3, CCDC22, NEMF, DSC2, EIF2S3, FUS, SLITRK5, EPHX1, WDR26, VIM, CDK3, CLASP2, YTHDC2, ESYT2, BAX, GUSB, TUBA1B, NCDN, LYPLAL1, RPL13, DNAJA1, SMC3, CAMSAP3, FECH, ACTR1A, EIF2S1, SRP14, PYGL, PDIA6, DNAJC3, RPS23, DNAJB6, PSMA5, VCP, SAR1A, RBBP4, MAN1A1, THOC3, RPL27, KRT79, SND1, FKBP8, MED23, GMPPA, IPO8, COPG2, TUBG1, HPRT1, ATP5F1C, TRIR, NACA, HNRNPDL, MVB12A, SEC61G, AP2A1, LARS1, PSMD6, HLA-C, RTRAF, COG4, KLHL22, P4HB, ADAR, SLC25A13, MMGT1, MAD2L2, ADGRE1, DHX16, PC, AP2B1
